Paper: PMC9133654
Gene lists read by software from the paper's tables and supplementary files (Rummagene). Names were converted to human gene symbols, whatever the organism studied; row order is not kept.

Column: mmc3.docx-0-Gene
Caption: Supplementary Table S2
Genes (6): CDKN1A, CKLF, CUL2, DDIT3, GPR87, SCO1

Column: mmc4.docx-0-Plasmids
Caption: Supplementary Table S3
Genes (54): AAK1, ACAA1, ADAM17, AP2M1, AP2S1, BAAT, BMP3, CLINT1, CSAD, DAZAP1, DGCR6, DLD, DNAL4, DYNLT3, EIF4E3, FAM120A, FBXL3, GAK, GJD3, HBB, ING2, INTS4, LIMS1, LYSMD3, LYZL4, MRM1, MTA1, MYLIP, NAA15, NECAB1, NFKBIL1, NRG2, PCNP, PDCD5, PICALM, PKNOX2, RABL2A, RALBP1, REPS1, RSRP1, RUNDC3A, SCGB1C1, SH2D4A, SHISA3, SIGLEC7, SIRT2, SLC25A41, STAMBP, STAMBPL1, STXBP6, TACSTD2, TRIM56, ZDHHC22, ZNF468
